Paper: PMC12284560
Source: Rummagene, which extracts columns of genes from supplementary tables. Genes are given as human symbols even where the study used another organism, and not in the table's order.

Column: mmc1.docx-2-Target
Genes (26): USP5 KMT5A TRIM22 SKP2 FBXO32 FBXL20 RB1 COPS7A E2F4 MDM2 USP14 SAXO6 E2F2 DTL E2F1 TCEAL1 SKP1 USP22 COPS6 COPS5 TP53 E2F3 USP9X FBXL19 USP15 DDB1
